Paper: PMC7789798
Gene lists read by software from the paper's tables and supplementary files (Rummagene). Names were converted to human gene symbols, whatever the organism studied; row order is not kept.

Column: 12864_2020_7268_MOESM12_ESM.xlsx-calf_health_snps_combined_uniqu-Unnamed_6
Caption: located within 42 BRD susceptibility loci identified by Neibergs et al. [18] (Additional file **12**)  Additional file 12. The regions (peaks) which were uniquely accessible in BRSV-challenged calves, which were positioned in previously identified BRD susceptibility loci and BRD associated marker variants
Genes (130): NLRX1 NUCB1 ANKRD55 KMO POU2F3 SPDL1 TRIM21 BCAT2 TG PLEKHA4 EFR3A MTMR2 BAALC CTNNBL1 NANS GLUL MACF1 KDELR1 DAB2IP SLC38A9 FUT1 SPTLC3 SYPL1 SH2D4B SEPTIN4 IRS1 SRSF1 IL6ST RPRD1B CTTN NOP10 ARHGAP10 PUM3 WSCD1 UPK2 CDHR3 VSTM2L EPB41L4A MTMR4 PLPP1 PLB1 MAML2 FOXE1 BPI SELL FAM174A DHCR7 CENPF NOP53 CBL LRP12 CCN4 GGTA1 PRKAR2B NRBF2 CTNNA3 SCYL3 HDLBP SULT2B1 SMC6 TSTD2 SFI1 RBKS APC RIMS2 CAPN10 NAMPT NEIL3 PIK3CG HS6ST3 XCL1 AVEN COG5 RHOG SEPTIN11 TRIM29 NRXN3 CYRIB RAD51C KCNQ3 PATZ1 SPZ1 SESN3 GPC1 NOAZFP DST ZNF507 TMED8 JMJD1C KLF10 STIM1 SLA EDNRA NREP IL15 TMEM71 PAX9 LIMK2 HDAC4 BABAM2 YWHAH TTI1 NDUFA10 DCAF13 ANKMY1 MIPOL1 PLEKHA7 MTREX BMP2K AZIN1 LCMT1 PPM1E ATXN7L1 TSPOAP1 ASAP1 TSPAN14 NLRP1 AFDN REEP3 SPTLC2 CCNG2 FOSL2 CA11 PRMT9 RRM1 NTN5 ZNF584 SIRPA ANXA3 TULP2

Column: 12864_2020_7268_MOESM11_ESM.xlsx-calf_health_snps_in_da_gene_ann-Unnamed_18
Caption: 40 of the BRD susceptibility loci identified by Neibergs et al. [18] (Additional file **11**)  Additional file 11. The regions (peaks) which were differentially accessible in either DeSeq2 or EdgeR, which were positioned in previously identified BRD susceptibility loci and BRD associated marker variants
Genes (148): NANS CXCL13 DYNLL2 HEMGN ANKMY1 MACF1 DPY19L3 IRS1 UPK2 DHCR7 NEIL3 SPTLC2 PLPP1 MIPOL1 PGAP2 FYB2 PLEKHA4 ANKRD55 CTNNBL1 ELSPBP1 MMADHC SLC25A21 ASAP1 SOX6 FAM76B KIF1A SLCO2A1 NOP10 GPC1 RBKS KMO ART1 ANXA3 AVEN CDHR3 TULP2 REEP5 ELF3 SRSF1 ATXN7L1 SLC15A4 TSPAN14 CCNG2 STK35 PPFIA1 PRKAR2B FAM174A SIRPB1 PRKCB CXCR5 ARHGAP10 JMJD1C LGR6 PATZ1 TTI1 BAALC SOWAHB NOP53 DST PLEKHA7 CTNNA3 TSTD2 SAMD15 TMEM71 HDAC4 NDUFS5 DEPDC5 IL6ST SNED1 SESN3 ZNF507 GLUL KCNV2 ZNF274 RNF43 TRIM14 RGMB SH2D4B HYOU1 NRBF2 PLB1 TMED8 TEX14 STIM1 RGS7 EMC4 RNPEPL1 WSCD1 FARP2 FARSB RRM1 KIFAP3 NOAZFP COG5 EPB41L4A MAML2 SELL USP38 FOSL2 SLA CROCC2 NTN5 REEP3 LIMK2 RNF26 TG RNF185 NCBP1 NDRG1 CTTN ADCK1 SFI1 FOXE1 RDH14 CYRIB RPRD1B DCAF13 SPDL1 ZSWIM9 GPR37L1 ALKBH1 GAB1 ANO1 HDLBP EFR3A KLF10 TGM2 APC SYPL1 INPP5J CCN4 DAB2IP SMTN SIRPA SCYL3 CCNI AZIN1 RYR3 PIK3CG GABBR2 BCAT2 LMTK3 FTL PTPN7 NRXN3 MAMSTR ZNF292 NYAP2
